Paper: PMC9243173
Gene lists read by software from the paper's tables and supplementary files (Rummagene). Names were converted to human gene symbols, whatever the organism studied; row order is not kept.

Column: mmc5.xlsx-MSstats_Comparison-Gene
Caption: Supplemental TableS4
Genes (73): RAF1, NME2, UBTF, CHTOP, CIAO2B, ZNG1A, LLPH, CLK3, MDK, UTS2, ERCC2, RALY, MMS19, MYBBP1A, ELSPBP1, CCAR2, ATP6V1H, HSPA8, C1QBP, TRIM28, PPAT, LDHB, LBR, LPCAT1, PLBD2, HSPA1A, MICU1, ERAL1, TUBB4A, PLK1, NDUFB10, PRDX4, ARAF, NUBP1, GLUD1, PGM3, DDB1, SLC1A5, AQR, NUBP2, TMPO, HNRNPA3, TUBB8, GCN1, HP, HSPB1, RAB6B, COX4I1, POLR2B, GMDS, HSPA6, HSPA5, OAT, PTCD2, TMEM132D, PRICKLE2, SFRP1, LTV1, CIAO1, DNAJC9, RPL34, ATP1A1, NOL6, CIAO3, ELP3, PDHA1, ZNF664, SDHA, MLF2, CYP24A1, NUBPL, CCT5, MSI1

Column: mmc3.xlsx-All_Peptides_Monitored-Protein
Caption: Supplemental TableS2
Genes (18): CIAO2A, ERCC2, CDKAL1, NDOR1, NARF, CIAO3, GLRX3, MMS19, CIAO2B, CIAO1, NUBP2, ABCB7, DNA2, ABCE1, NUBP1, RTEL1, CIAPIN1, BOLA2
